Paper: PMC7197763
Source: Rummagene, which extracts columns of genes from supplementary tables. Genes are given as human symbols even where the study used another organism, and not in the table's order.

Column: pone.0230950.s001.docx-0-Gene
Caption: pair, drug interaction type, and drug action from DrugBank 5.0.1 for the selected drug (**S1 Table**)  Interaction types and action types on Clopidogrel from DrugBank 5.0.1.(DOCX)  Click here for additional data file
Genes (10): ABCB1, CES1, CYP1A2, CYP2B6, CYP2C19, CYP2C8, CYP2C9, CYP3A4, CYP3A5, P2RY12
